Source: Rummagene, which extracts columns of genes from supplementary tables. Genes are given as human symbols even where the study used another organism, and not in the table's order.

Genes (5): ABCC3, ABCC4, ABCC5, HMOX1, NQO1
Column: OMCL2018-2360427.nxml--Gene
Caption: β-Actin was amplified as an internal standard. All the primer sequences are listed in **Table 1**  Sequences of the primers used for quantitative real-time PCRβ-ActinNrf2NQO1HO-1MRP1MRP2MRP3MRP4MRP5

Paper: PMC5932458
